Source: Rummagene, which extracts columns of genes from supplementary tables. Genes are given as human symbols even where the study used another organism, and not in the table's order.

Genes (13): MT-ND1, MT-CYB, MT-ND3, MT-ND6, MT-CO3, MT-ND2, MT-ATP8, MT-ND4, MT-ND5, MT-CO2, MT-CO1, MT-ND4L, MT-ATP6
Column: ECE3-7-4543.nxml--Gene
Caption: The Tripneustes gratilla MT genome is **1**  Average length and the coefficient of variation of the 15 MT genes across 14 echinoid taxaND4LND3COX2COX3COX1ND2ND1ND4162ATP8CYTBATP6ND512SND6

Paper: PMC5496550
